Source: Rummagene, which extracts columns of genes from supplementary tables. Genes are given as human symbols even where the study used another organism, and not in the table's order.

Genes (9): TRPA1, TRPC1, TRPC4, TRPM2, TRPM7, TRPM8, TRPV1, TRPV2, TRPV4
Column: jsmr-58-011.nxml--TRP_channels
Caption: In the LUT, several TRP channel subfamilies are expressed (**Table 1**)  Characteristics of TRP channels expressed on lower urinary tractTRPV1TRPV2TRPV4TRPC1TRPC4TRPM2TRPM7TRPM8TRPA1

Paper: PMC8961290
